Paper: PMC12042318 (part 3 of 3)
Gene lists read by software from the paper's tables and supplementary files (Rummagene). Names were converted to human gene symbols, whatever the organism studied; row order is not kept.

Column: 13073_2025_1473_MOESM5_ESM.xlsx-protein_sgPFC-Geneid
Genes (2431): A2M, AAK1, AARS1, AARSD1, AASDHPPT, ABAT, ABCB8, ABCE1, ABHD10, ABHD12, ABHD14B, ABHD16A, ABI1, ABI2, ABLIM1, ABLIM2, ABLIM3, ABR, ACAA1, ACAA2, ACAD9, ACADM, ACADS, ACADSB, ACADVL, ACAN, ACAT1, ACAT2, ACBD7, ACLY, ACO1, ACO2, ACOT13, ACOT2, ACOT7, ACOT9, ACOX1, ACOX3, ACP1, ACSBG1, ACSL3, ACSL4, ACSL6, ACSS1, ACSS3, ACTB, ACTBL2, ACTC1, ACTL6B, ACTN1, ACTN2, ACTN4, ACTR10, ACTR1A, ACTR1B, ACTR2, ACTR3, ACTR3B, ACYP1, ADAM10, ADAM11, ADAM22, ADAM23, ADAP1, ADAR, ADCY1, ADD1, ADD2, ADD3, ADGRB1, ADGRL1, ADH5, ADIRF, ADPRS, ADSS2, AFDN, AFG3L2, AGAP1, AGAP3, AGFG1, AGK, AGL, AGO1, AGPAT1, AGPAT3, AGPAT5, AGPS, AGRN, AGT, AHCY, AHCYL1, AHCYL2, AHNAK, AHNAK2, AHSA1, AIDA, AIFM1, AIFM3, AIMP1, AIMP2, AIP, AK1, AK3, AK4, AK5, AKAP12, AKAP5, AKR1A1, AKR1B1, AKR7A2, AKT3, ALAD, ALB, ALCAM, ALDH1A1, ALDH1B1, ALDH1L1, ALDH1L2, ALDH2, ALDH3A2, ALDH4A1, ALDH5A1, ALDH6A1, ALDH7A1, ALDH9A1, ALDOA, ALDOC, AMER2, AMPD2, AMPH, ANK1, ANK2, ANK3, ANKFY1, ANKS1B, ANLN, ANP32A, ANP32E, ANXA1, ANXA11, ANXA2, ANXA3, ANXA4, ANXA5, ANXA6, ANXA7, AOC3, AP1B1, AP1G1, AP1M1, AP1S1, AP2A1, AP2A2, AP2B1, AP2M1, AP2S1, AP3B2, AP3D1, AP3M2, APEH, APEX1, API5, APLP1, APLP2, APMAP, APOA1, APOB, APOD, APOE, APOO, APOOL, APP, APPL1, APPL2, APRT, AQP1, AQP4, ARCN1, ARF3, ARF4, ARF5, ARF6, ARFGAP1, ARFGAP2, ARFGEF3, ARFIP2, ARHGAP1, ARHGAP21, ARHGAP26, ARHGAP32, ARHGAP35, ARHGAP44, ARHGDIA, ARHGEF11, ARHGEF12, ARHGEF2, ARHGEF4, ARL15, ARL3, ARL6IP5, ARL8A, ARL8B, ARMC1, ARMC10, ARMCX3, ARPC1A, ARPC2, ARPC3, ARPC4, ARPC5, ARPC5L, ARRB1, ARSA, ASAH1, ASAP1, ASMTL, ASPA, ASPH, ASPSCR1, ASRGL1, ASS1, ASTN1, ATAD1, ATAT1, ATCAY, ATG3, ATG4B, ATG5, ATG7, ATIC, ATL1, ATL2, ATOX1, ATP1A1, ATP1A2, ATP1A3, ATP1B1, ATP1B2, ATP1B3, ATP2A2, ATP2B1, ATP2B2, ATP2B3, ATP2B4, ATP2C1, ATP5F1A, ATP5F1B, ATP5F1C, ATP5F1D, ATP6AP1, ATP6V0A1, ATP6V0D1, ATP6V0D2, ATP6V1A, ATP6V1B2, ATP6V1C1, ATP6V1D, ATP6V1E1, ATP6V1F, ATP6V1G1, ATP6V1H, ATP8A1, ATP9A, ATPAF1, ATXN10, ATXN2L, AUH, AVL9, B2M, B4GAT1, BABAM2, BAD, BAG3, BAG5, BAIAP2, BASP1, BCAM, BCAN, BCAP29, BCAP31, BCAS1, BCAS3, BCAT1, BCKDHA, BCL2L13, BCLAF1, BCS1L, BDH1, BDH2, BGN, BIN1, BKGD, BLVRA, BLVRB, BPHL, BPNT1, BRI3BP, BRK1, BRSK1, BRSK2, BSG, BSN, BUB3, BZW1, C11orf68, C12orf57, C1QBP, C1QC, C2CD2, C2CD2L, C2CD4C, C2CD5, C3, CA1, CA2, CA4, CAB39, CAB39L, CABP1, CACNA2D1, CACNA2D2, CACNA2D3, CACNB1, CACNB3, CACNG3, CACYBP, CADM2, CADM3, CADM4, CADPS, CALB1, CALB2, CALCOCO1, CALM1, CALR, CALU, CAMK1, CAMK1D, CAMK2A, CAMK2B, CAMK2D, CAMK4, CAMKK1, CAMKK2, CAMKV, CAMSAP2, CAMSAP3, CAND1, CANX, CAP1, CAP2, CAPG, CAPN1, CAPN2, CAPN5, CAPNS1, CAPRIN1, CAPZA1, CAPZA2, CARMIL2, CARNS1, CARS1, CASKIN1, CAST, CAT, CAV1, CAVIN1, CAVIN2, CBR1, CBR3, CC2D1A, CCAR2, CCDC124, CCDC136, CCDC6, CCNY, CCT2, CCT3, CCT4, CCT5, CCT6A, CCT6B, CCT7, CCT8, CD200, CD44, CD47, CD59, CD81, CD82, CD9, CDC37, CDC42, CDC42BPB, CDC42EP4, CDC50A, CDH10, CDH13, CDH2, CDIPT, CDK5, CDS2, CELF2, CEND1, CENPV, CEP170, CEP170B, CEP41, CETN2, CFL1, CFL2, CHCHD3, CHCHD6, CHGA, CHGB, CHID1, CHL1, CHMP2A, CHMP4B, CHMP5, CHMP6, CHORDC1, CHP1, CIB1, CIRBP, CISD1, CISD2, CIT, CKAP4, CKAP5, CKB, CKM, CKMT1A, CLASP1, CLCN6, CLDN11, CLIC4, CLIP1, CLIP2, CLPTM1, CLSTN1, CLSTN3, CLTA, CLTB, CLTC, CLU, CLYBL, CMAS, CMBL, CMPK1, CNDP1, CNDP2, CNN1, CNN3, CNOT12, CNP, CNRIP1, CNTFR, CNTN1, CNTN2, CNTNAP1, CNTNAP2, CNTNAP5, COA6, COASY, COL12A1, COL14A1, COL18A1, COL1A1, COL1A2, COL4A1, COL4A2, COL6A1, COL6A2, COL6A3, COMT, COPA, COPB1, COPB2, COPG1, COPG2, COPS2, COPS3, COPS4, COPS5, COPS6, COPS7A, COPS8, COQ3, COQ5, COQ7, COQ9, CORO1A, CORO1B, CORO1C, CORO2B, COTL1, COX20, COX4I1, COX5A, COX5B, COX6B1, COX6C, COX7A1, COX7A2, COX7A2L, COXFA4, CP, CPE, CPLX1, CPLX2, CPNE1, CPNE3, CPNE4, CPNE5, CPNE6, CPPED1, CPSF6, CPT1A, CPT2, CRABP1, CRACDL, CRAT, CRBN, CRELD1, CRK, CRKL, CRMP1, CRTAC1, CRYAB, CRYL1, CRYM, CRYZ, CRYZL1, CS, CSDE1, CSE1L, CSNK2A1, CSNK2A2, CSNK2B, CSRP1, CST3, CSTB, CTBP1, CTBP2, CTNNA1, CTNNA2, CTNNB1, CTNND1, CTNND2, CTSB, CTSD, CTTN, CTTNBP2, CUL1, CUL2, CUL3, CUL5, CXADR, CYB5A, CYB5B, CYB5R1, CYB5R3, CYBRD1, CYC1, CYCS, CYRIA, CYRIB, D2HGDH, DAAM2, DAG1, DAGLA, DARS1, DBI, DBN1, DBNL, DBT, DCLK1, DCLK2, DCPH1, DCTN1, DCTN2, DCTN3, DCTN4, DCXR, DDAH1, DDB1, DDI2, DDOST, DDRGK1, DDTL, DDX1, DDX17, DDX19A, DDX39B, DDX3X, DDX5, DDX6, DECR1, DEFA1, DENR, DES, DFFA, DGKB, DGKI, DGKQ, DGLUCY, DHRS7, DHRS7B, DHX15, DHX30, DHX36, DHX9, DIABLO, DIP2B, DIP2C, DIRAS1, DIRAS2, DKK3, DLAT, DLD, DLG1, DLG3, DLG4, DLGAP1, DLGAP3, DLGAP4, DLST, DMD, DMTN, DMXL2, DNAJA1, DNAJA2, DNAJA3, DNAJB1, DNAJB11, DNAJB2, DNAJB4, DNAJB6, DNAJC11, DNAJC13, DNAJC5, DNAJC6, DNM1L, DNM2, DNM3, DOC2A, DPP10, DPP3, DPP6, DPYSL3, DPYSL4, DPYSL5, DRG1, DRG2, DST, DSTN, DTD1, DTNA, DUSP3, DUT, DYNC1H1, DYNC1I1, DYNC1I2, DYNC1LI1, DYNC1LI2, DYNLL1, DYNLL2, DYNLRB1, ECH1, ECHDC1, ECHS1, ECI1, ECI2, EDF1, EEA1, EEF1A1, EEF1A2, EEF1B2, EEF1G, EEF2, EFHD2, EFR3B, EFTUD2, EHD1, EHD2, EHD3, EIF1B, EIF2AK2, EIF2S1, EIF2S2, EIF2S3, EIF3A, EIF3B, EIF3CL, EIF3D, EIF3F, EIF3G, EIF3I, EIF3J, EIF3K, EIF3L, EIF4A1, EIF4A2, EIF4A3, EIF4B, EIF4E, EIF4G1, EIF4G3, EIF4H, EIF5, EIF5A, EIF6, ELAVL1, ELAVL2, ELAVL4, ELMO1, ELMO2, ELOB, ELOC, EMC1, EMC2, EMD, ENDOD1, ENO1, ENO2, ENOPH1, ENPP4, ENPP6, ENSA, ENTPD3, EPB41, EPB41L1, EPB41L2, EPB41L3, EPB42, EPHA4, EPHB2, EPHB3, EPHX1, EPM2AIP1, EPN1, EPRS1, EPS15, EPS15L1, ERAP1, ERC1, ERC2, ERLIN2, ERMN, ERO1A, ERP29, ERP44, ESD, ESYT1, ESYT2, ETF1, ETFA, ETFB, ETHE1, EVL, EWSR1, EXOC1, EXOC2, EXOC4, EXOC5, EXOC7, EXOC8, EXOG, EZR, F13A1, FAAH, FABP3, FABP5, FABP7, FAF2, FAH, FAHD1, FAHD2A, FAM114A2, FAM120A, FAM131B, FAM162A, FAM169A, FAM171A2, FAM171B, FAM3C, FARP1, FARSA, FARSB, FASN, FBN1, FBXL16, FBXO2, FBXO41, FDPS, FECH, FGA, FGB, FGF1, FGG, FH, FHIT, FIBP, FIS1, FKBP1A, FKBP1B, FKBP2, FKBP3, FKBP4, FKBP8, FLNA, FLNB, FLOT1, FLOT2, FMN2, FMNL2, FMOD, FN1, FN3K, FOLH1, FRRS1L, FSCN1, FSD1, FTH1, FTL, FUBP1, FUNDC2, FUS, FXYD6, FXYD7, FYN, G3BP2, G6PD, GAA, GABARAPL2, GABBR1, GABBR2, GABRA1, GABRA5, GABRB2, GABRB3, GAD2, GALE, GALK1, GAMT, GANAB, GAP43, GAPDH, GARS1, GART, GAS7, GATD1, GATM, GC, GCDH, GCSH, GDA, GDAP1, GDAP1L1, GDI1, GDI2, GDPD1, GET4, GFAP, GFRA2, GGCT, GGH, GGT5, GGT7, GID8, GIPC1, GIT1, GJA1, GK, GLB1, GLG1, GLIPR2, GLO1, GLOD4, GLRX, GLRX3, GLRX5, GLS, GLTP, GLUD1, GLUL, GMDS, GMFB, GMPPB, GMPR2, GMPS, GNA11, GNA13, GNA14, GNAI1, GNAI2, GNAI3, GNAO1, GNAQ, GNAS, GNAZ, GNB1, GNB2, GNB4, GNB5, GNG10, GNG12, GNG3, GNG4, GNG7, GNL1, GNPDA1, GNPDA2, GOLGA3, GORASP2, GOT1, GOT2, GPC1, GPD1L, GPD2, GPHN, GPI, GPM6A, GPM6B, GPR158, GPRIN1, GPS1, GPX1, GPX4, GRB2, GRHPR, GRIA2, GRIA3, GRIN1, GRIPAP1, GRK2, GRM2, GRM3, GRM5, GRPEL1, GSK3A, GSK3B, GSN, GSR, GSS, GSTK1, GSTM2, GSTM3, GSTM4, GSTM5, GSTO1, GSTP1, GSTT2, GUCY1B1, GYG1, H1-0, H1-10, H1-2, H1-4, H2AZ1, H2BC11, H2BC12, HACD3, HACL2, HADH, HADHA, HADHB, HAGH, HAPLN1, HAPLN2, HAPLN4, HARS1, HARS2, HBA1, HBB, HBD, HBG1, HCN2, HDGF, HDGFL2, HDGFL3, HDHD2, HDHD3, HDLBP, HEBP1, HEBP2, HECW2, HEPACAM, HGS, HIBADH, HIBCH, HINT1, HINT2, HINT3, HIP1R, HK1, HLA-A, HMGB1, HMOX2, HNMT, HNRNPA0, HNRNPA1, HNRNPA2B1, HNRNPA3, HNRNPC, HNRNPD, HNRNPDL, HNRNPH1, HNRNPH2, HNRNPH3, HNRNPK, HNRNPL, HNRNPLL, HNRNPM, HNRNPR, HNRNPU, HNRNPUL2, HOMER1, HOOK3, HP, HP1BP3, HPCA, HPCAL1, HPCAL4, HPRT1, HPX, HRAS, HRG, HSD17B10, HSD17B11, HSD17B12, HSD17B4, HSDL1, HSDL2, HSP90AA1, HSP90AB1, HSP90B1, HSPA13, HSPA1A, HSPA2, HSPA4, HSPA4L, HSPA5, HSPA6, HSPA8, HSPA9, HSPB1, HSPBP1, HSPD1, HSPE1, HSPG2, HSPH1, HTRA1, HTRA2, HTT, HUWE1, HYCC2, HYOU1, IAH1, IARS1, IARS2, IBA57, ICAM5, IDH1, IDH2, IDH3A, IDH3B, IDH3G, IGBP1, IGSF21, IGSF8, IGSF9B, ILF2, ILF3, ILK, IMMT, IMPA1, IMPDH2, INA, INF2, INPP1, INPP4A, INPP5A, IPO5, IPO7, IPO9, IQGAP1, IQSEC1, IQSEC2, IRGQ, ISCU, ISOC1, ISOC2, IST1, ITFG1, ITGAV, ITGB1, ITGB8, ITIH2, ITIH4, ITPA, ITPKA, ITPR1, ITPR3, ITSN1, IVD, JAM3, JPT1, JUP, KARS1, KATNB1, KBTBD11, KCNA2, KCNA3, KCNAB2, KCTD12, KCTD16, KDSR, KGD4, KHDRBS1, KHSRP, KIAA0513, KIAA1217, KIAA1549, KIF21A, KIF2A, KIF3A, KIF3B, KIF5A, KIF5B, KIF5C, KIFAP3, KLC2, KNG1, KPNA3, KPNA4, KPNB1, KRAS, KRT1, KRT10, KRT14, KRT2, KRT9, KTN1, KYAT3, L1CAM, L2HGDH, LAMA2, LAMA5, LAMB2, LAMC1, LAMP2, LAMTOR1, LANCL1, LANCL2, LAP3, LARS1, LASP1, LCMT1, LCP1, LDHA, LDHB, LETM1, LGALS1, LGALS3, LGALS3BP, LGALSL, LGI1, LGI3, LGI4, LHPP, LIMCH1, LIN7A, LINGO1, LLGL1, LMAN2, LMNA, LMNB2, LNPK, LONP1, LPCAT1, LPCAT4, LPP, LRP1, LRPAP1, LRPPRC, LRRC40, LRRC47, LRRC57, LRRC59, LRRC8A, LRRFIP1, LSAMP, LSM3, LSM8, LTA4H, LY6H, LZTFL1, MACROD1, MACROH2A1, MADD, MAG, MAGI1, MAGI2, MAOA, MAOB, MAP1B, MAP1LC3A, MAP1LC3B2, MAP1S, MAP2, MAP2K1, MAP2K2, MAP2K4, MAP2K6, MAP4, MAP6, MAP6D1, MAP7D1, MAPK1, MAPK10, MAPK3, MAPK8IP3, MAPRE1, MAPRE2, MAPRE3, MAPT, MARCKSL1, MARK1, MARK2, MARS1, MAT2A, MAT2B, MATR3, MBLAC2, MBOAT7, MBP, MCAM, MCCC1, MCCC2, MCTS1, MDH1, MDH2, ME1, ME2, ME3, MECP2, MECR, METTL26, MFN2, MGLL, MGST3, MICAL3, MICU3, MIF, MINK1, MIX23, MLC1, MLEC, MLF2, MMS19, MOGS, MON2, MPC2, MPI, MPP1, MPP2, MPST, MRAS, MROH1, MRPL49, MRPS27, MSI2, MSN, MTAP, MTARC2, MTCH1, MTCH2, MTCL3, MTDH, MTFR1L, MTHFD1, MTMR10, MTOR, MTPN, MTX1, MTX2, MTX3, MVD, MVP, MX1, MYADM, MYDGF, MYH10, MYH11, MYH14, MYH9, MYL12B, MYL6, MYL6B, MYO18A, MYO1C, MYO1D, MYO5A, MYO6, NACA, NADK2, NAE1, NAGK, NAMPT, NANS, NAP1L1, NAP1L4, NAPA, NAPB, NAPEPLD, NAPG, NARS1, NAXD, NAXE, NBAS, NBEA, NCALD, NCAM2, NCAN, NCDN, NCEH1, NCK2, NCKAP1, NCKIPSD, NCLN, NCOA7, NCS1, NDEL1, NDRG1, NDRG2, NDRG3, NDRG4, NDUFA10, NDUFA11, NDUFA12, NDUFA13, NDUFA2, NDUFA5, NDUFA6, NDUFA7, NDUFA8, NDUFA9, NDUFAB1, NDUFB10, NDUFB11, NDUFB3, NDUFB4, NDUFB5, NDUFB6, NDUFB7, NDUFB8, NDUFB9, NDUFC2, NDUFS1, NDUFS2, NDUFS3, NDUFS4, NDUFS5, NDUFS6, NDUFS8, NDUFV1, NDUFV2, NEBL, NECAB1, NECAB2, NECAP1, NECTIN1, NEFH, NEFM, NEGR1, NENF, NEO1, NF1, NFASC, NFS1, NFU1, NGEF, NHERF1, NHERF2, NID1, NIF3L1, NIPSNAP1, NIPSNAP2, NIPSNAP3A, NISCH, NIT1, NIT2, NLN, NME1, NME3, NMT1, NNT, NOMO3, NONO, NOP56, NOP58, NOVA1, NOVA2, NPEPPS, NPLOC4, NPM1, NPTN, NPTX1, NPTXR, NQO1, NQO2, NRBP1, NRCAM, NRGN, NRN1, NRXN2, NRXN3, NSF, NSFL1C, NT5C, NT5C2, NT5DC1, NT5DC3, NTM, NTPCR, NTRK2, NUCB1, NUCB2, NUCKS1, NUCLEOLIN, NUDC, NUDCD2, NUDCD3, NUDT14, NUDT16, NUDT21, NUDT3, NUDT4, NUDT5, NUMA1, NUMBL, NUP62, NUP93, NUTF2, OAT, OCIAD1, OGDHL, OGFR, OGT, OLA1, OLFM1, OMG, OPA1, OPALIN, OPCML, OPTN, OSBP, OSBPL1A, OSBPL2, OSBPL8, OSTF1, OTUB1, OXCT1, OXR1, OXSR1, P4HB, PA2G4, PABPC1, PACS1, PACS2, PACSIN1, PACSIN2, PADI2, PAFAH1B1, PAFAH1B2, PAFAH1B3, PAICS, PAIP1, PAK1, PAK2, PALM, PALS2, PAM, PANK4, PARK7, PARP1, PARVA, PBXIP1, PC, PCBD1, PCBP1, PCBP2, PCCA, PCCB, PCDH1, PCDH7, PCDH9, PCLO, PCMT1, PCNP, PCP4, PCSK1, PCSK1N, PCYOX1, PCYOX1L, PCYT2, PDAP1, PDCD5, PDCD6, PDCD6IP, PDE12, PDE1A, PDE1B, PDE2A, PDHA1, PDHB, PDHX, PDIA3, PDIA4, PDIA6, PDK2, PDK3, PDLIM7, PDPK1, PDXK, PDXP, PEA15, PEBP1, PEF1, PEPD, PEX11B, PEX14, PEX5L, PFDN2, PFDN4, PFDN5, PFDN6, PFKFB2, PFKL, PFKM, PFKP, PFN1, PGAM1, PGAM2, PGAM5, PGD, PGK1, PGLS, PGM1, PGM2, PGM2L1, PGM3, PGP, PGRMC1, PGRMC2, PHACTR1, PHB1, PHB2, PHF24, PHGDH, PHPT1, PHYHIP, PHYHIPL, PI4KA, PICALM, PICK1, PIK3R1, PIK3R4, PIN1, PIP4K2A, PIP4K2C, PIP5K1C, PIR, PITHD1, PITPNA, PITPNB, PITPNM1, PITPNM3, PITRM1, PKM, PLAA, PLCB1, PLCD1, PLCL1, PLCXD3, PLD3, PLEC, PLIN3, PLLP, PLP1, PLPBP, PLPP3, PLS3, PLXNA1, PLXNA4, PLXNB1, PLXNB2, PMM1, PMP2, PMPCA, PMPCB, PMVK, PNMA8B, PNP, PNPLA6, PNPLA8, PNPO, PON2, PPA1, PPA2, PPAT, PPFIA1, PPFIA2, PPFIA3, PPIA, PPIB, PPID, PPM1A, PPM1B, PPM1E, PPM1H, PPME1, PPP1CB, PPP1R12A, PPP1R1B, PPP1R21, PPP1R3F, PPP1R7, PPP1R9A, PPP1R9B, PPP2CA, PPP2CB, PPP2R1A, PPP2R2A, PPP2R2D, PPP2R5B, PPP2R5C, PPP2R5D, PPP2R5E, PPP3CA, PPP3CB, PPP3R1, PPP5C, PPP6R2, PPT1, PRAF2, PRDX1, PRDX2, PRDX3, PRDX4, PRDX5, PRDX6, PRELP, PREP, PREPL, PREX1, PRKAA1, PRKACA, PRKAG1, PRKAR1A, PRKAR1B, PRKAR2A, PRKAR2B, PRKCB, PRKCE, PRKCG, PRKCSH, PRKDC, PRKRA, PRMT1, PRMT5, PRNP, PRODH, PRPF19, PRPF8, PRPH, PRPS1, PRPS2, PRPSAP1, PRPSAP2, PRR36, PRRT2, PRRT3, PRUNE1, PRUNE2, PSAP, PSAT1, PSIP1, PSMA1, PSMA2, PSMA3, PSMA4, PSMA5, PSMA6, PSMA7, PSMB1, PSMB2, PSMB4, PSMB5, PSMB6, PSMB7, PSMC1, PSMC2, PSMC3, PSMC4, PSMC5, PSMC6, PSMD1, PSMD11, PSMD12, PSMD13, PSMD2, PSMD3, PSMD4, PSMD6, PSMD7, PSMD9, PSME1, PSPC1, PTBP2, PTGDS, PTGES2, PTGES3, PTGR1, PTGR3, PTK2, PTK2B, PTMA, PTMS, PTPA, PTPN11, PTPN23, PTPRD, PTPRE, PTPRF, PTPRN, PTPRN2, PTPRZ1, PTRHD1, PUDP, PURA, PURB, PYCR3, PYGB, PYGL, PYGM, PYM1, QARS1, QDPR, QKI, QNG1, RAB10, RAB11B, RAB12, RAB14, RAB15, RAB18, RAB1A, RAB1B, RAB21, RAB23, RAB27B, RAB2A, RAB2B, RAB31, RAB35, RAB37, RAB39B, RAB3A, RAB3B, RAB3C, RAB3D, RAB3GAP1, RAB3GAP2, RAB4A, RAB4B, RAB5A, RAB5B, RAB5C, RAB6A, RAB6B, RAB7A, RAB8A, RAB8B, RAB9A, RABEP1, RABGAP1, RABGGTA, RABL6, RAC1, RACK1, RAD23A, RAD23B, RALA, RALGAPA1, RALGAPB, RAN, RANBP1, RANBP2, RANBP6, RANBP9, RANGAP1, RAP1A, RAP1B, RAP1GAP2, RAP1GDS1, RAP2A, RAP2B, RAP2C, RAPGEF2, RAPGEF4, RARS1, RASA1, RASAL1, RASGRF2, RBBP4, RBM14, RBM39, RBM8A, RBMX, RBP1, RCN1, RCN2, RDH11, RDH13, RDH14, RDX, REEP5, REPS1, RETREG2, RETREG3, RFTN1, RGN, RGS6, RGS7, RGS7BP, RHEB, RHOA, RHOB, RHOG, RHOT1, RIC8A, RIDA, RIMBP2, RIMS1, RIMS3, RMDN3, RNF170, RNH1, RNPEP, ROCK2, ROGDI, RPA3, RPH3A, RPL10, RPL10A, RPL11, RPL12, RPL13, RPL14, RPL17, RPL18, RPL18A, RPL19, RPL21, RPL22, RPL23A, RPL24, RPL27, RPL27A, RPL3, RPL30, RPL31, RPL32, RPL38, RPL4, RPL5, RPL6, RPL7, RPL7A, RPL8, RPLP0, RPLP2, RPN1, RPN2, RPS10, RPS11, RPS12, RPS13, RPS14, RPS15A, RPS16, RPS17, RPS19, RPS2, RPS20, RPS21, RPS25, RPS28, RPS3, RPS3A, RPS4X, RPS5, RPS6, RPS6KA2, RPS7, RPS8, RPS9, RPSA, RPTOR, RRAGC, RRAS, RRBP1, RTCA, RTCB, RTN1, RTN3, RTN4, RTRAF, RUFY3, RUVBL1, RUVBL2, RYR2, S100A1, S100A11, S100A13, S100A16, S100A9, S100B, SACM1L, SAFB, SAMHD1, SAMM50, SAR1A, SARNP, SARS1, SARS2, SBF1, SCAI, SCAMP1, SCAMP3, SCAMP5, SCARB2, SCCPDH, SCD5, SCFD1, SCG2, SCG3, SCG5, SCN1A, SCN2A, SCN2B, SCRN1, SCRN3, SCYL1, SDHA, SDHB, SDR39U1, SEC13, SEC14L2, SEC22B, SEC23A, SEC24B, SEC24C, SEC31A, SEC61B, SELENBP1, SELENOM, SERBP1, SERINC1, SERPINA3, SERPINB1, SERPINB6, SERPINE2, SERPINF1, SERPING1, SET, SEZ6L2, SF3B1, SF3B2, SF3B3, SFN, SFPQ, SFXN1, SFXN3, SFXN5, SGIP1, SGSM1, SGTA, SGTB, SH3BGRL, SH3BGRL2, SH3BGRL3, SH3GL1, SH3GL2, SH3GL3, SH3GLB1, SH3GLB2, SH3KBP1, SHANK2, SHANK3, SHTN1, SIRPA, SIRT2, SIRT3, SIRT5, SKIC2, SKP1, SLC12A2, SLC12A5, SLC16A7, SLC17A7, SLC1A2, SLC1A3, SLC1A4, SLC24A2, SLC25A11, SLC25A12, SLC25A13, SLC25A18, SLC25A22, SLC25A25, SLC25A27, SLC25A3, SLC25A4, SLC25A46, SLC25A5, SLC25A6, SLC27A4, SLC2A1, SLC2A13, SLC2A3, SLC30A3, SLC30A9, SLC32A1, SLC3A2, SLC41A3, SLC44A1, SLC44A2, SLC4A1, SLC4A10, SLC4A4, SLC6A1, SLC6A11, SLC6A17, SLC7A14, SLC7A5, SLC8A1, SLC8A2, SLC9A1, SLK, SMAP1, SMAP2, SMARCC2, SMS, SNAP25, SNAP29, SNAP91, SNAPIN, SNCA, SNCB, SNCG, SND1, SNPH, SNRNP200, SNRPA1, SNRPD1, SNRPD2, SNRPD3, SNRPE, SNRPF, SNTA1, SNX1, SNX12, SNX2, SNX3, SNX4, SNX5, SNX6, SOD3, SORBS1, SORBS2, SORD, SORT1, SPAG9, SPARCL1, SPATA20, SPR, SPRYD4, SPTA1, SPTAN1, SPTB, SPTBN1, SPTBN2, SPTBN4, SQSTM1, SRC, SRGAP2, SRGAP3, SRI, SRM, SRP14, SRP54, SRP68, SRP72, SRP9, SRPK2, SRPRB, SRR, SRSF1, SRSF10, SRSF11, SRSF2, SRSF3, SRSF4, SRSF7, SSB, SSBP1, SSR1, SSR4, ST13, STAM, STAM2, STAT1, STIM1, STIP1, STK32C, STK39, STMN1, STOM, STOML2, STRAP, STRN, STRN3, STUB1, STUM, STX12, STX1A, STX1B, STX6, STX7, STX8, STXBP1, STXBP3, STXBP5, STXBP5L, STXBP6, SUB1, SUCLA2, SUCLG1, SUCLG2, SUGT1, SULT4A1, SURF4, SV2A, SV2B, SVIP, SYAP1, SYN1, SYN2, SYN3, SYNCRIP, SYNE1, SYNGAP1, SYNGR1, SYNGR3, SYNJ1, SYNPO, SYNPO2, SYNPR, SYP, SYT11, SYT12, SYT2, SYT5, SYT7, TACC1, TACO1, TAGLN, TAGLN2, TAGLN3, TALDO1, TAMM41, TANC2, TAOK1, TARDBP, TARS1, TARS3, TBC1D10B, TBC1D17, TBC1D24, TBC1D9B, TBCA, TBCB, TBCD, TCEAL3, TCEAL5, TCP1, TCP11L1, TDRKH, TECPR1, TECR, TERF2IP, TF, TFAM, TFG, TGM2, TGOLN2, THNSL1, THOP1, THRAP3, THY1, TIAM2, TIGAR, TIMM13, TIMM29, TIMM44, TIMM50, TIMM8A, TIMM9, TINAGL1, TJP1, TKFC, TKT, TLN1, TLN2, TM9SF2, TMED10, TMED9, TMEM11, TMEM126A, TMEM163, TMEM245, TMEM33, TMEM35A, TMEM65, TMLHE, TMOD1, TMOD2, TMPO, TMSB4X, TMT1A, TMX1, TMX3, TMX4, TNC, TNPO1, TNPO2, TNPO3, TNR, TNS3, TOLLIP, TOM1, TOM1L2, TOMM22, TOMM34, TOMM40L, TOMM70, TOP2B, TPBG, TPD52, TPD52L2, TPI1, TPM3, TPP2, TPPP, TPPP3, TPR, TPRG1L, TPT1, TRA2B, TRAP1, TRAPPC3, TRAPPC4, TRAPPC6B, TRIM2, TRIM28, TRIM3, TRIM46, TRIM9, TRIO, TSC2, TSC22D1, TSFM, TSLIG3A, TSLIG3B, TSN, TST, TTC1, TTC7B, TTPAL, TTYH1, TUBA4A, TUBA8, TUBB2A, TUBB2B, TUBB3, TUBB4A, TUBB4B, TUBB6, TUBB8, TUBG1, TUFM, TWF2, TXN, TXNDC12, TXNDC17, TXNDC5, TXNL1, TXNRD1, TXNRD2, U2AF2, UBA1, UBA2, UBA3, UBA5, UBA6, UBAP2L, UBB, UBE2I, UBE2K, UBE2L3, UBE2M, UBE2N, UBE2O, UBE2V1, UBE3A, UBE4A, UBL4A, UBQLN1, UBQLN2, UBQLN4, UBR4, UBXN1, UBXN6, UCHL1, UCHL3, UFD1, UGGT1, UGP2, UNC13A, UPF1, UQCC1, UQCC2, UQCRB, UQCRC1, UQCRC2, UQCRFS1, UQCRH, UQCRQ, USO1, USP11, USP14, USP47, USP5, USP7, USP9X, VAC14, VAMP1, VAMP2, VAMP3, VAPA, VAPB, VAT1, VAT1L, VBP1, VCAN, VCL, VCP, VCPIP1, VDAC1, VDAC2, VDAC3, VGF, VIM, VPS13C, VPS18, VPS25, VPS26A, VPS26B, VPS28, VPS29, VPS33A, VPS33B, VPS35, VPS45, VPS4B, VPS50, VPS51, VSNL1, VTA1, VTN, WARS1, WASF1, WASF3, WASHC2A, WASHC4, WASHC5, WASL, WBP2, WDFY1, WDR1, WDR13, WDR37, WDR44, WDR47, WDR48, WDR7, WDR77, WFS1, WIPF2, XPNPEP1, XPO1, XPO7, XPOT, XRCC5, XRCC6, YARS1, YBX1, YKT6, YWHAB, YWHAE, YWHAG, YWHAH, YWHAQ, YWHAZ, ZPR1, ZYG11B, ZYX

Column: 13073_2025_1473_MOESM10_ESM.xlsx-Pairs_sig_modules-Genename
Genes (85): ACTC1, AGPAT5, AIDA, AKAP5, ANLN, ANXA1, ATP6V0A1, ATP6V0D1, BTBD8, CACNA2D1, CACNA2D3, CAMKV, CAVIN1, CD59, CDH13, CKMT1A, CLTA, CLTB, CNTFR, CNTN1, COPG2, COX4I1, COX5A, COX5B, CRAT, CRYZL1, CZIB, ENPP6, ENSA, FAM171A2, GNAI3, GPC1, GPRIN1, GPX1, H1-0, H1-2, H1-4, HPCAL1, ICAM5, IGBP1, IGSF21, LAP3, LSAMP, LY6H, MAP6, MAPT, MYH14, NDUFAB1, NEGR1, NME1, NRCAM, NRXN3, NTM, OPCML, PACS2, PACSIN1, PAFAH1B1, PARVA, PDHA1, PFKM, PHGDH, PON2, PRNP, PRODH, PRR36, PTPRZ1, REEP5, RNH1, RTCA, SH3GL3, SH3GLB1, SH3GLB2, SLC32A1, SPTBN1, TAGLN3, TBC1D10B, TCEAL6, THY1, TMEM11, TST, TUBB6, UQCRC1, UQCRC2, VPS28, YWHAE

Column: 13073_2025_1473_MOESM10_ESM.xlsx-Pairs_sig_modules-Protein
Genes (47): ACTC1, AIDA, AKAP5, ANLN, ANXA1, ATP6V0A1, CAMKV, CD59, CNTFR, CNTN1, COPG2, COX5A, COX5B, ENPP6, ENSA, GNAI3, GPC1, GPX1, GRIN1, H1-0, ICAM5, IGBP1, LSAMP, LY6H, MAP6, MAPT, MYH14, NEGR1, NME1, NRCAM, NTM, OPCML, PACS2, PAFAH1B1, PARVA, PHGDH, PON2, PRG4, PRR36, REEP5, RTCA, SLC32A1, SPTBN1, THY1, UQCRC1, UQCRC2, VPS28
